Source: Rummagene, which extracts columns of genes from supplementary tables. Genes are given as human symbols even where the study used another organism, and not in the table's order.

Genes (8): BARD1 BRCA1 BRCA2 BRIP1 PALB2 RAD51C RAD51D TP53
Column: djy106.nxml--TNBC-associated_genes; djy106.nxml--Gene
Caption: patients relative to all non-TNBC patients, suggesting that these are predominantly TNBC predisposition genes (**Table 4**)  Enrichment of pathogenic variants in TNBC genes in Caucasian TNBC relative to non-TNBC breast cancer patientsMutated allelesBARD1BRCA1BRCA2BRIP1PALB2RAD51CRAD51DTP53

Paper: PMC6093350
